Gene lists read by software from the paper's tables and supplementary files (Rummagene). Names were converted to human gene symbols, whatever the organism studied; row order is not kept.

Genes (15): ASXL3 CUL4B HECW2 HERC1 HERC2 HUWE1 MAGEL2 MID2 OTUD6B PLAA RLIM TRIM50 TRIP12 UBE2A UBE3B
Column: ENEURO.0137-20.2020.nxml--Gene
Caption: and Ehlers, 2010; Upadhyay et al., 2017; George et al., 2018. As listed in **Table 1**  Rare monogenic forms of ID linked to mutations of components or regulators of the ubiquitin pathwayASXL3CUL4BHECW2HERC1HERC2HUWE1MAGEL2MID2OTUD6BPLAARLIMTRIM50TRIP12UBE2AUBE3BUSPX9

Paper: PMC7544190
